Paper: PMC12554651
Source: Rummagene, which extracts columns of genes from supplementary tables. Genes are given as human symbols even where the study used another organism, and not in the table's order.

Column: fmed-12-1681486.nxml-Table_7-Unnamed_0
Genes (10): C12orf57, C2, C3, C4A, C5, C6, C7, C9, PLAC8, SUPT20H
